Source: Rummagene, which extracts columns of genes from supplementary tables. Genes are given as human symbols even where the study used another organism, and not in the table's order.

Genes (92): AP1S2, TRAK2, DNAJB1, IER2, DUSP2, TRIM63, SQSTM1, HLA-A, SERTAD1, EIF5, ATF3, COXFA4L3, MYO10, H3-3B, PTTG1IP, FOS, PMEL, MYADM, CD74, DDX5, BPNT2, EMP1, HSPA1A, MAT2A, MBP, ETF1, FUS, MCL1, IL32, ABCB5, CALR, RTN4, DSP, MME, PPP1R10, NR4A3, MYC, CD63, ZFAND5, CCL2, DDX21, SMC6, EIF3A, AMD1, WSB1, ABL2, SFPQ, ANGPTL2, ZFP36, B2M, JUN, LMNA, CKS2, TRPM1, SERPINF1, SAT1, NUCB2, SLC6A16, GDF15, SRSF2, ITM2B, HLA-C, USP6NL, CDKN1A, HSP90AA1, SLC3A2, MLEC, MET, CXCL13, SGK1, UBL3, TMSB4X, TRIB2, OAZ1, NR4A1, EDNRB, TAP1, GOLGB1, DCT, MFAP2, STAM, JUNB, HLA-B, KLF10, PMM2, TNFRSF12A, CTSZ, HLA-E, TYRP1, IGFBP7, PAG1, SLC25A33
Column: 41467_2019_14256_MOESM6_ESM.xlsx-BSSR0022_Cluster_2-Unnamed_1
Caption: bHLH-PAS hypoxia-associated transcription factor ARNT, all of which are enriched in cells of class **2**  Supplementary Data 2

Genes (71): GSTO1, RPL35, RPL18, RPL36, RPS14, CKB, RPS28, CRYAB, RPLP2, RPS3, RPL11, RPS27, RPL26, RPL19, RPL29, RPS3A, RPL31, RPL34, APOC1, PFDN5, S100A1, RPL39, RPL10, RACK1, RPL13A, RPS18, RPL3, RPL27A, EIF3E, RPL37A, RPLP0, RPS27A, RPS24, RPL21, ATP5F1E, RPL5, RPS15, RPL18A, RPS5, RPSA, NBEAL1, RPL13, RPS29, RPL32, RPS16, RPL10A, RPLP1, PHACTR1, RPS6, RPL28, UQCRB, EEF1B2, RPL12, RPL35A, RPL23A, RPS12, RPL7A, RPS25, RPS8, RPS19, RPS23, RPL22, RPS7, RPS9, RPL8, RPS4X, TOMM7, RPL37, RPL14, RPL30, RPS15A
Column: 41467_2019_14256_MOESM6_ESM.xlsx-BSSR0022_Cluster3-Unnamed_1
Caption: bHLH-PAS hypoxia-associated transcription factor ARNT, all of which are enriched in cells of class **2**  Supplementary Data 2

Genes (207): PTTG1IP, ZFP36L1, B2M, MLANA, ARIH1, IL6, STMN1, MLPH, CHCHD6, APOL6, CEBPB, CIRBP, IRF1, PMAIP1, EIF1, DOK4, DNAJB4, ANXA5, TAF7, TCEAL9, SFPQ, EFNA1, MAFF, NR4A2, DUSP1, EDNRB, EIF4A3, ZFAND5, CEBPD, OSR2, DDIT3, HLA-DRA, MFGE8, CLK1, HNRNPA0, MAPRE1, SGK1, SAR1A, CAV1, PPP1R10, PTGES3, BEX4, VAPA, CEP72, SEMA4A, CD63, EID1, SPSB1, CALM2, IQCN, CD46, SON, NAMPT, NFATC1, PLAAT4, FTH1, ARL6IP1, JUNB, GSTA4, ZFP36, HNRNPA2B1, IER2, KLF4, TUBA1A, TMOD1, EIF1B, H2AZ1, PEBP1, APP, GBP1, HNRNPU, RSRC2, MORF4L1, PPP1R15A, EMP1, PLEKHA5, UBC, WSB1, TAP1, FOSB, FOS, ICAM1, ARL4D, SOS1, TSC22D1, COQ10B, HMGB1, NR4A1, GLUL, C11orf96, RCAN1, RTN4, MEAF6, STAT3, ICAM4, UBB, CAV2, ARID5A, CRYL1, IFIT3, GJB6, HLA-F, SOCS3, H2BC5, XBP1, ASAH1, BCL2A1, GPR143, KCNJ13, MYADM, BTG2, CKS2, PSMB9, SDCBP, CCN1, VMP1, SAP18, PMEL, MRNIP, DDX5, HLA-DRB5, IFRD1, CDKN1A, CD44, TARS3, HLA-B, CRTAC1, BUD13, PSRC1, YWHAZ, CD74, CD59, PLAAT3, HLA-A, EIF4A2, EIF5, EIF4A1, SERTAD1, IFI27, BTG1, SKP1, MCL1, SQSTM1, TMEM59, ATF4, LMNA, MITF, IGFBP7, SERTAD3, LIN54, ACP5, PTMA, GDF15, ITM2B, LAMP2, HEXB, NUPR1, FAM133B, SAT1, AOPEP, CDC42, TOB1, PITHD1, CYCS, PPP1CB, BZW1, INTS6, MORF4L2, PRDX1, ATF3, RPS27L, GJB2, HLA-C, MLF1, SEC62, CXCL10, IDI1, SLC25A25, CCNL1, NFKBIA, DDX3X, PDE4C, HSPA1B, LAPTM4A, EGR1, DNAJA1, GTF2B, JUN, H3-3A, DNAJB1, SDC4, H3-3B, MYC, GPX3, CTSF, TYRP1, NASP, SLC25A44, ETF1, ARF4, HLA-E, IFI6, SERPINF1, HNRNPH1, HEXIM1, EGR2, ST3GAL4
Column: 41467_2019_14256_MOESM6_ESM.xlsx-UMM059_Cluster_1-Unnamed_1
Caption: bHLH-PAS hypoxia-associated transcription factor ARNT, all of which are enriched in cells of class **2**  Supplementary Data 2

Genes (71): TPT1, RPL12, SRM, AREG, SLC25A5, RPL23, RPL18A, RPL28, RPL4, EEF1A1, HSPD1, RPL26, COX7C, RACK1, SLC7A1, GAPDH, MAL, RPL36, RPL10, RPL31, IGFBP2, RPL10A, IMPDH2, EIF5A, RPL37, APOC1, RPL3, RPSA, RPL35, RPL29, GNG11, VIM, RPS3, EEF2, ZNF138, MATK, RPS8, MAP2K2, NBEAL1, RPS17, CGREF1, HTN1, RPL27A, RPL37A, FKBP10, POLR3H, RPS29, CTNNB1, SLC25A6, RPL7A, SPP1, RPS6, RPS21, RPS19, MT2A, SERPINE2, RPL27, RPL39, RPL18, MIF, RPS2, RPL32, RPL5, NDUFAF8, RPLP0, RPS23, RPS9, RPL8, RPS18, MCRIP2, A2M
Column: 41467_2019_14256_MOESM6_ESM.xlsx-UMM059_Cluster_2-Unnamed_1
Caption: bHLH-PAS hypoxia-associated transcription factor ARNT, all of which are enriched in cells of class **2**  Supplementary Data 2

Genes (22): TXNL4A, S100A4, ATP5F1E, SSU72, SSBP4, CTSZ, MGAT4B, EXOC3, PPP1R14B, TSPYL5, ECI1, RIMS2, MYOF, ARPC1B, SPON2, HES4, SMS, COL1A2, STK11IP, HECTD1, DPYS, SLC16A6
Column: 41467_2019_14256_MOESM6_ESM.xlsx-UMM059_Cluster_3-Unnamed_1
Caption: bHLH-PAS hypoxia-associated transcription factor ARNT, all of which are enriched in cells of class **2**  Supplementary Data 2

Genes (105): CANX, H3-3B, B2M, SLC3A2, DMKN, APP, PLS3, IVNS1ABP, NKTR, MPHOSPH10, BRD2, PLD3, BAZ2B, NR4A2, DUSP1, CCN1, PHIP, PPP1R10, CLCNKA, RGS16, SLC16A1, RASD1, MTDH, MYADM, COL11A2, HLA-A, RBBP6, MDM2, TRIB1, PNISR, BTG1, OSBPL1A, RBM39, TUBA1A, WSB1, CEBPD, ZFP36, FNIP1, HSPA5, OS9, CEP57, JUNB, SOCS3, MXRA7, IER2, C11orf96, TMBIM6, PRRC2C, SORBS1, BTG2, AKAP9, SF3A2, THRAP3, RHOB, HLA-E, TPP1, CEBPB, JUN, SCRIB, TMEM87A, FAM13A, SUPV3L1, STAT3, HACL2, BBC3, APLP2, PARP10, MX1, GPNMB, SON, MAFB, ZMIZ1, ARC, HSPA2, ZFP36L2, ID1, ARIH1, DHX38, HERPUD1, HSPA1B, PSAP, TYRP1, UBE4A, HLA-C, GNS, CCDC47, ZNF292, CRTAC1, FOS, SECISBP2L, DDIT3, NOX5, NEU1, ARID5B, IL6ST, KLF10, HSPA1A, HLA-B, ATF3, EGR1, SRSF10, KLF4, FOSB, SERPINE1, PPP1R15A
Column: 41467_2019_14256_MOESM6_ESM.xlsx-UMM061_Cluster_1-Unnamed_1
Caption: bHLH-PAS hypoxia-associated transcription factor ARNT, all of which are enriched in cells of class **2**  Supplementary Data 2

Genes (92): CHCHD10, SLC25A6, RPS17, C1QBP, NDUFS8, METTL9, HINT1, POLR2L, LYPLA1, UQCR10, TXN, FABP5, RPS6, SLC25A5, TMEM219, AP2M1, EIF5A, ATP5MF, DUSP2, TBC1D7, AP2S1, NDUFS7, SELENOW, FTH1, NUDT14, GPX4, ARPC1B, DBI, COXFA4, SSU72, NHP2, ID3, S100A11, ATP6V0D1, WIPI1, GAL, ATP5MK, GSTO1, NME2, UQCRQ, NDUFB2, GYPC, LDHB, FIS1, HMGA1, YBX1, UQCRB, CITED1, SRM, NICOL1, SERF2, MRPL34, NME4, BEX3, ATP5F1E, PRDX3, PPDPF, CHCHD6, GPX1, APOE, ATP5MC3, ESRP1, ATP5PF, S100A1, FKBP1C, GSTP1, PPIA, ADI1, RAB38, RAMP1, GAPDHS, APRT, VAMP5, MLANA, ATOX1, DERA, CFL2, CCT3, APOC1, RPS4X, COX5A, PRDX2, UQCR11, FKBP1A, ATP5F1B, ST3GAL4, RPL12, CSTB, LGALS3, PCBD1, PFN1, ATP5F1A
Column: 41467_2019_14256_MOESM6_ESM.xlsx-UMM061_Cluster_2-Unnamed_1
Caption: bHLH-PAS hypoxia-associated transcription factor ARNT, all of which are enriched in cells of class **2**  Supplementary Data 2

Genes (70): DDIT4, TNKS2, ENO1, P4HA1, MEF2A, RAD21, IFI6, HSP90B1, LAPTM4A, MTSS1, PNRC1, LBH, SCD, GEM, SPRY1, CHD1L, CXCR4, SLC2A3, TRIB3, P4HB, IFI44L, SOX4, ZFP36L1, NDRG1, ENO2, HK2, AK2, PDIA3, DARS1, NRN1, PGK1, COXFA4L2, EGLN3, CHD9, IFIT3, CCL2, MT2A, BSG, GBP1, IFIT1, TMEM222, PLOD2, ASPH, MT3, GADD45B, CCN2, IFRD1, RGS2, IFITM1, CWC22, BNIP3L, NUPR1, MTR, SELENOM, RHOBTB3, A2M, CADM1, NOL3, H1-0, IER3, HSPB7, TMEM45A, PFKFB3, EFNA1, PPP1R3C, SLC16A3, SMARCC2, USP11, UBC, ADM
Column: 41467_2019_14256_MOESM6_ESM.xlsx-UMM061_Cluster_3-Unnamed_1
Caption: bHLH-PAS hypoxia-associated transcription factor ARNT, all of which are enriched in cells of class **2**  Supplementary Data 2

Genes (63): MYO5A, SNRPN, PPP1R15A, CDH19, NR4A1, SOCS3, HHATL, UBC, KLF4, TXNIP, DUSP1, MAFB, NSG1, MLPH, HEATR1, KIAA0319L, RBKS, IFITM1, CITED2, IGFBP7, ITM2A, TYRP1, RPS4Y1, NFKBIA, CDKN1A, ZFP36, TMEM98, SYNPR, FOSB, GPNMB, MDK, RGS16, SERPING1, PMP22, MFGE8, PPP1R10, BTG1, DNAJB1, PSENEN, EGR1, MARCKSL1, ATP1A1, MITF, JUNB, GADD45B, SERTAD1, EMP3, JUN, COMT, SOX4, FOS, MYADM, PDLIM3, IFI6, LMNA, BIRC7, A2M, ATF3, ARID5A, IER2, ZFP36L1, RHOB, GDF15
Column: 41467_2019_14256_MOESM6_ESM.xlsx-UMM062_Cluster_1_N-Unnamed_1
Caption: bHLH-PAS hypoxia-associated transcription factor ARNT, all of which are enriched in cells of class **2**  Supplementary Data 2

Genes (66): PHLDA2, ATP5F1B, SLC25A5, GSTP1, TNFRSF4, PSMB5, MRPS15, CCT3, UQCR11, PGLS, GNG11, AHCY, RPS17, SAA1, COX7C, CAPZA1, MDH2, TXNL4A, EIF1, LSM4, CHCHD10, COX7B, DLGAP1, UQCRQ, BAIAP2L2, NDUFS8, LDHB, NAXE, S100A1, APOC1, PHB1, IFI27, NME2, RBP7, ENO3, RIMS2, PARK7, APRT, ATP5MC3, COXFA4, TIMM8B, MRPL17, NICOL1, MRPL41, HTN1, QDPR, YWHAZ, TIMM13, SRM, FABP5, S100A4, COX5A, TSPO, SAA2, AP2S1, C1QBP, ATP5F1E, PLAAT4, POLR2L, GPX1, NDRG1, SELENOW, MTCH2, UQCR10, MIF, PGAM2
Column: 41467_2019_14256_MOESM6_ESM.xlsx-UMM064_Cluster_1-Unnamed_1
Caption: bHLH-PAS hypoxia-associated transcription factor ARNT, all of which are enriched in cells of class **2**  Supplementary Data 2

Genes (169): SCPEP1, JUNB, EIF4A2, TPM4, MT2A, EGR1, FOSL2, IER3, LAPTM4A, PDLIM3, SQSTM1, FOS, CHGA, DEPP1, ZNF331, IRF1, FAM53C, BTG1, CCN1, MYADM, CSRNP1, HSPA1A, PELI1, MYC, RBKS, GEM, ID1, MAFB, SERPINE2, PITHD1, DDIT3, GADD45B, HLA-C, CCL2, ATF3, SGK1, SLC25A33, BSG, USP34, NR4A2, CEBPD, KLF4, JUN, MCL1, TOB2, TNFRSF12A, FUS, CDH19, RARRES2, GTF2B, ADAMTS1, NSG1, SORBS2, ITM2B, PMEL, TNFSF9, TSC22D1, SPRY2, H2AX, HNRNPA0, DSEL, ARL4D, SERTAD3, ICAM1, MAT2A, AMD1, TSPAN10, EDNRB, MTMR10, ID4, ANKRD17, DNAJB1, HMOX1, IFITM1, GAPDHS, LMNA, VAMP8, KLHDC8B, TMEM41B, DIDO1, PLAT, ID3, CELF2, MAP4K4, TMOD1, ID2, ETS2, MFGE8, ZFP36, TSPYL2, B2M, PPP1R15A, TYRP1, FOSB, SELENOP, CTSF, ZFP36L1, ULBP2, MARCKSL1, EFNA1, DUSP6, PLK2, ATF4, CTNNAL1, PTMA, ARC, SLC3A2, CKS2, DDX5, HSPA1B, SDC2, EIF4A3, TUBA1A, THBS1, ARB2A, MLF1, NR4A3, PRKAG2, FXYD6, ARID5A, NR4A1, MAFF, FGFBP2, NFKBIA, CDKN1A, NUP107, EMP1, EIF5, GPX3, ZYX, HLA-B, HSPA2, SERTAD1, YPEL3, DNAJA1, CCNT1, BRD2, GLUL, CIRBP, FOSL1, PPP1R10, CCNL1, STXBP1, EGR3, RCAN1, NRP2, H3-3B, PDCD4, ZFAND5, ABL2, EML4, IGFBP7, DUSP14, NEU1, CD59, SPPL3, LGALS3BP, KLF10, MYO5A, HLA-E, SAT1, MDK, CXCL8, TRIB1, UGCG, UGDH, ATP13A1, SH3BP4, NFKBIZ
Column: 41467_2019_14256_MOESM6_ESM.xlsx-UMM064_Cluster_2-Unnamed_1
Caption: bHLH-PAS hypoxia-associated transcription factor ARNT, all of which are enriched in cells of class **2**  Supplementary Data 2

Genes (123): SERTAD1, ADAMTS1, RBKS, SERTAD3, DDX17, ACTB, ZBTB35, BRD2, SEMA4A, RBBP6, BCL3, CYB5D1, DDIT3, FOSL2, SLC25A33, ERF, NEDD4L, RGS16, SOCS3, GADD45B, BIRC3, MIDN, IER3, STK17A, ZFP36, EGR1, IL1B, PDLIM3, FOSB, NAMPT, WSB1, IER2, NFYB, COQ10B, UGDH, MARCKSL1, DDX3X, PLSCR1, GDF15, ETF1, CELF2, LITAF, NR4A1, BUD31, ATF3, ARC, ICAM1, CPEB2, JUN, CREM, RELB, LDHA, TMSB10, CSRNP1, SQSTM1, FTH1, RAP1B, KLF4, FOSL1, NFKBIZ, PPP1R15A, ABL2, STAT3, NFKBIA, RHOB, SFPQ, SBDS, JUND, MAT2A, CCL4L2, CEBPD, C11orf96, REL, FAM53C, USP32, CEMIP2, SOD2, CCL3L3, LMNA, CYCS, BTG1, TOB1, IRF1, IFITM3, ANKRD42, MDK, H3-3B, DNAJA1, AMD1, KDM6B, ARID5A, EFNA1, MLF1, IFITM2, ARL13B, HLA-E, JUNB, DNAJB1, MYADM, TRAF4, KIAA0040, KLF10, CCNL1, HSPA1B, BTG2, PPP1R10, MCL1, EIF4E, TNFRSF12A, CDKN1A, GEM, ARIH1, SRSF2, CKS2, FOS, FSTL3, ODC1, YWHAZ, CXCL2, TMEM165, NR4A3, MAFF, TNFAIP3
Column: 41467_2019_14256_MOESM6_ESM.xlsx-UMM065_Cluster_1-Unnamed_1
Caption: bHLH-PAS hypoxia-associated transcription factor ARNT, all of which are enriched in cells of class **2**  Supplementary Data 2

Genes (414): NOP53, SLC6A17, VGF, PCSK1, BTG2, MYO1E, AP3M2, CREBZF, P4HA1, CYSLTR2, HERC5, GULP1, HSPA6, TRIB2, ODAD3, ZNF622, RHOB, KDM5A, IER2, ACBD3, HBB, IFIT3, CWC22, C6orf89, FAM13A, TTR, ARFRP1, ABCA1, PRPF3, DUT, ZNF704, TNFRSF1A, SLC6A6, SLC16A3, BBC3, PRRC2C, MBNL1, NBPF11, MPHOSPH8, CDK19, MED15, ZC3H15, SDHD, HNRNPU, PNISR, NSL1, ITFG2, ARID5A, NOL3, TMEM87A, POGZ, YTHDC1, TERF1, LENG8, H1-0, KLF6, HSPA2, NGDN, SPRY1, NEDD4L, BBX, LMAN1, ROCK1, U2SURP, FMNL2, STX4, IRS2, SON, MITF, TXNL4B, KDM4B, ZKSCAN1, IFIT1, RSL24D1, SPAG4, CNOT2, TCEA3, IER3, TTC9C, IRS1, AKAP12, RNF216, WDR35, NFX1, POLK, HSPA1A, ATF7IP, CKS1B, AMD1, TSN, NPAS2, SF1, ENDOD1, BRD2, EXOSC3, TF, GNL2, MCC, SLC25A36, ARAF, VTA1, JUNB, DAB2, BACH1, EFR3B, SUN1, BUB3, FNBP4, ENO2, NUB1, KHDRBS3, LUC7L3, ANKRD11, SURF6, SRP54, RND3, MAT2A, FLNB, IFT52, SLC1A4, TUBB2B, MDK, ZBTB20, DDIT4L, ETS2, POFUT2, PRPF40A, WBP4, EBAG9, FNBP1, CHMP1A, FNIP1, CLINT1, LMBRD1, VCPIP1, CHD9, POLR2A, ZFP36L2, LRP2, SLC2A3, MFAP1, DIP2A, FBXO32, PTPN12, EGLN3, CEBPD, CNOT4, GALK2, TYW3, BCLAF1, MLLT10, MTSS1, CCDC59, GPX3, CALCOCO2, CADM1, LEPROTL1, XPO7, FUS, NIF3L1, ANKRD49, PHIP, HBA2, NDRG1, NME7, COQ8A, TMEM176A, RGS2, TM2D3, SOX4, TSPYL2, NAA35, GTF2B, NAMPT, FARSA, RBM39, ZDHHC6, REV3L, ATF2, SMAD4, WASHC3, MAML2, APOE, MARCKS, TMPO, YTHDF3, SH3GLB1, BHLHE41, MITD1, COXFA4L2, RAE1, CCNL1, CHPT1, MT1F, PABIR2, ZNF384, VTN, CFDP1, MCM7, PNRC1, PLEK2, NSD3, DGKH, IRF2BPL, SLC25A39, IMPA1, DNAJC2, SLC6A15, PLOD2, RAB3GAP2, ZBTB10, ZNF638, CTSL, DERL2, RPL18, PAPSS2, HMOX1, RRP15, EFNA1, PRPF6, STAT3, SIAH1, CREB3L4, TNRC6B, DNAJC21, BKGD, ANKRD37, EPS8, GRIN2A, MTDH, TXNIP, ZNF7, APOC1, TSC22D1, HSPA13, PCIF1, STC1, DDX27, KDM3A, BNIP3L, NOL11, CLIP1, XRCC5, GOPC, SLC25A46, SMC3, ID2, FN1, ZNF226, BTG1, SNRPD3, HSPA1B, PABIR1, URB1, MAD2L1BP, SLC5A3, SF3A2, RSF1, ZEB2, VMP1, FNTA, NOP56, ADAM10, FOXO3, RPN1, SECISBP2, REL, LAPTM4A, PRRC2B, CSNK1G3, C1D, PRPF4, NOP58, TOX4, STAG2, MTBP, EAPP, PPIL4, SELENOM, ARL6IP6, ZNF503, MORC3, TCIRG1, JUN, RTF1, TAF7, IFRD1, GPBP1, MAFB, BDP1, MBD6, WDR74, STING1, APH1A, SNAI2, CYP27A1, PLP1, ANKRD12, SLC16A1, CERT1, CD46, MAFF, NUP107, FAM133B, SLC26A2, CDC40, BRD4, TRAF3IP2, TNS3, CXCR4, RBBP6, PLEKHF2, EIF4A3, SELENOP, NAV2, EIF3B, SPCS2, ESCO1, SMU1, HSPB7, SMC5, PTGDS, ZNF677, RIF1, KIT, ZNF292, TMEM140, PPP2R2A, POLR1H, NUDT3, DPYSL2, CLK1, TAOK3, RARA, LOX, CRBN, ZNF512, PLXNB2, TP53, SLC25A37, PPIG, A2M, CHD2, ZBED5, NET1, SPAG9, FAF2, OGA, GEM, DUSP1, UBQLN2, NFIC, UGCG, PLAT, FGD4, NCOA7, GADD45B, HBP1, HBA1, TFAP2A, MET, UIMC1, EZH1, NUCKS1, RTTN, UTP18, BSG, HIF1A, RRN3, RORA, STXBP1, FOS, SRRM2, PLAG1, MAF, CHGB, PIK3IP1, USP11, ZC3H6, PPP1R10, DNAJA2, SNCA, FOSB, TUBA1A, SECISBP2L, C1S, CWC15, METTL1, ATF3, CITED2, DDX17, SPATS2L, TPR, WSB1, AKAP13, IRF2BP2, CSNK1D, HK2, NAA16, CWF19L2, ST3GAL1, SSH1, GPRC5B, IRF1, PDLIM3, THOC2, PCMTD2, CSNK1E, SHISA5, MSI2, MCTP2, EIF4A2, SENP6, CBX1
Column: 41467_2019_14256_MOESM6_ESM.xlsx-UMM069_Cluster_1-Unnamed_1
Caption: bHLH-PAS hypoxia-associated transcription factor ARNT, all of which are enriched in cells of class **2**  Supplementary Data 2

Genes (231): DDX5, POLR2C, HSPA5, TM9SF2, MT1E, COPS2, BLVRA, ESF1, ADAR, LDHA, G3BP1, SORBS1, CAV1, ATP1B1, DNAJB6, SLC38A2, SREK1IP1, LUC7L2, DEPP1, CDC5L, PSMD12, ECD, RHOBTB3, SERINC1, TXNL1, HERPUD1, IFI16, AMZ2, SRSF5, ATP6V1B2, PDCD6, SF3B4, UTP23, SRSF10, DDX18, SNX2, GMPR, SUPT5H, RAD21, MDM2, DAZAP2, FKBP7, LRPPRC, HNRNPH3, DNAJA1, CCNI, BET1, SSR2, ISG20, PAPOLA, SLU7, IK, RBM8A, ZFAND5, SNRPC, HSPA9, DARS1, CPEB4, CDKN1B, TBC1D15, MORF4L1, CSNK1A1, EIF1, HDAC2, IGF2, AFF4, PCBP1, ZFP36L1, CIAO2B, RNMT, ZNF24, PITPNB, PRPF8, BNIP3, SAT2, RTL8A, SMARCB1, SF3B1, HLA-DMA, PDCD4, RPS27L, CLEC2B, UBL3, TMED10, COPS5, FBXW11, IMP3, GET1, JMJD1C, UBXN4, MORF4L2, MCFD2, PPWD1, DDIT4, XAB2, DDIT3, MRPL16, RNF145, SH2B1, HNRNPK, C12orf76, HNRNPA0, RBPJ, TGIF1, UBXN2A, CYRIB, CHD1L, EWSR1, RO60, ARGLU1, ORC3, PTBP1, SF3A1, SLC3A2, PTGES3, MT1G, CTSK, PCID2, LRRFIP1, PAX3, ADM, SF3B5, PRP4K, TCEA1, PHF3, IFITM3, PIN4, DIDO1, CNOT7, ZFR, SLC39A1, GCC2, RSBN1L, MTREX, PSMD7, HSPE1, EARS2, YIPF4, INPP4B, H4C3, MAT2B, HLA-E, CHTOP, CDH19, NUDT2, ARID4B, IQGAP1, EXOC7, HSP90B1, AKAP9, DCTN6, PHAX, SS18, CEBPZ, VAPA, MRPS6, SAP30BP, GOLGA7, ABCA8, ARID5B, AAMP, MED30, CNBP, RNPS1, OCIAD1, FMN1, YTHDF2, NCOR1, SNRPB2, IFITM1, ASH1L, TRMT112, MED31, PGAP2, C11orf58, MED10, DDX56, BIRC7, BCL2L13, MT1X, AP3B1, BET1L, BZW1, PMEL, DUSP12, CDKN1A, NR2C2AP, UBC, NUMA1, SYNE2, ARF6, LYRM1, SNRNP200, UBE2I, H3-3B, DUSP4, NUPR1, RCAN1, ADSS2, ALDH9A1, RAB14, BTG3, ELF1, PRNP, ATP1B2, NCSTN, ARMC1, N4BP2L2, SSR1, SLC7A5, EMCN, NOL7, MEF2C, MT2A, NDUFS2, PCM1, ZNF506, MIS12, CIRBP, COL18A1, SCAF4, RSRC2, MYO10, HNRNPF, PTMA, SRSF3, RELA, SNRPG, TOM1, SUGT1, EPC1
Column: 41467_2019_14256_MOESM6_ESM.xlsx-UMM069_Cluster_2-Unnamed_1
Caption: bHLH-PAS hypoxia-associated transcription factor ARNT, all of which are enriched in cells of class **2**  Supplementary Data 2

Genes (84): ANXA5, CYBA, SDCBP, CD151, HLA-C, LDHB, CFL1, WDR45, S100A1, SLC25A5, NME4, S100A6, MYO5A, WARS1, UQCRB, HMGA1, UCHL1, LGALS1, COXFA4, NME2, FGF12, DBI, COX4I1, VAT1, ARPC1B, CD63, ADI1, CSTB, SELENOW, SH3BGRL3, CCND1, B2M, AHCY, NAA10, CTSD, HSP90AA1, CST3, SH3BGRL, SERPINF1, MLANA, RAMP1, IGFBP7, FKBP11, NDUFS8, DYRK2, MYL9, CYCS, POLR2L, COX5A, CYB5R3, FKBP1A, IFI6, NICOL1, EIF5A, PHLDA2, PPA1, PSME2, ATP5F1B, ATP5ME, UQCRQ, BOLA3, LY6E, HINT1, UQCR11, ATP5MG, IFI27, HLA-B, PEBP1, CHCHD10, EEF1B2, QDPR, CAPN2, SENP5, ADAM15, SERF2, ARPC2, HLA-A, NAXE, ATP5F1E, SLC25A6, GNG11, S100A13, S100A11, BBLN
Column: 41467_2019_14256_MOESM6_ESM.xlsx-UMM069_Cluster_3-Unnamed_1
Caption: bHLH-PAS hypoxia-associated transcription factor ARNT, all of which are enriched in cells of class **2**  Supplementary Data 2

Paper: PMC6981133
